Gene lists read by software from the paper's tables and supplementary files (Rummagene). Names were converted to human gene symbols, whatever the organism studied; row order is not kept.

Genes (6): TLR5, TLR7, TLR9, TLR10, TLR3, TLR8
Column: v1.xml-Table_1-Toll-Like_Receptor

Paper: PMC4411945
